Source: Rummagene, which extracts columns of genes from supplementary tables. Genes are given as human symbols even where the study used another organism, and not in the table's order.

Genes (8): AFM, CYS1, FAM171A1, FKBP10, GSTM3, MALL, RGS5, TIMP1
Column: 12672_2025_Article_3911.nxml-Table_1-Proteins

Genes (200): ABI3BP, ACTA2, ADAM12, ANPEP, APLP1, AREG, BASP1, BDNF, BGN, BMP1, CADM1, CALD1, CALU, CAP2, CAPG, CCN1, CCN2, CD44, CD59, CDH11, CDH2, CDH6, COL11A1, COL12A1, COL16A1, COL1A1, COL1A2, COL3A1, COL4A1, COL4A2, COL5A1, COL5A2, COL5A3, COL6A2, COL6A3, COL7A1, COL8A2, COLGALT1, COMP, COPA, CRLF1, CTHRC1, CXCL1, CXCL12, CXCL6, CXCL8, DAB2, DCN, DKK1, DPYSL3, DST, ECM1, ECM2, EDIL3, EFEMP2, ELN, EMP3, ENO2, FAP, FAS, FBLN1, FBLN2, FBLN5, FBN1, FBN2, FERMT2, FGF2, FLNA, FMOD, FN1, FOXC2, FSTL1, FSTL3, FUCA1, FZD8, GADD45A, GADD45B, GAS1, GEM, GJA1, GLIPR1, GPC1, GPX7, GREM1, HTRA1, ID2, IGFBP2, IGFBP3, IGFBP4, IL15, IL32, IL6, INHBA, ITGA2, ITGA5, ITGAV, ITGB1, ITGB3, ITGB5, JUN, LAMA1, LAMA2, LAMA3, LAMC1, LAMC2, LGALS1, LOX, LOXL1, LOXL2, LRP1, LRRC15, LUM, MAGEE1, MATN2, MATN3, MCM7, MEST, MFAP5, MGP, MMP1, MMP14, MMP2, MMP3, MSX1, MXRA5, MYL9, MYLK, NID2, NNMT, NOTCH2, NT5E, NTM, OXTR, P3H1, PCOLCE, PCOLCE2, PDGFRB, PDLIM4, PFN2, PLAUR, PLOD1, PLOD2, PLOD3, PMEPA1, PMP22, POSTN, PPIB, PRRX1, PRSS2, PTHLH, PTX3, PVR, QSOX1, RGS4, RHOB, SAT1, SCG2, SDC1, SDC4, SERPINE1, SERPINE2, SERPINH1, SFRP1, SFRP4, SGCB, SGCD, SGCG, SLC6A8, SLIT2, SLIT3, SNAI2, SNTB1, SPARC, SPOCK1, SPP1, TAGLN, TFPI2, TGFB1, TGFBI, TGFBR3, TGM2, THBS1, THBS2, THY1, TIMP1, TIMP3, TNC, TNFAIP3, TNFRSF11B, TNFRSF12A, TPM1, TPM2, TPM4, VCAM1, VCAN, VEGFA, VEGFC, VIM, WIPF1, WNT5A
Column: 12672_2025_3911_MOESM2_ESM.xlsx-Supplementary_table_1-Table_S1_EMT-related_genes_from_GSEA_databese

Genes (768): ABAT, ABCA1, ABCB1, ABCD1, ABHD3, ABTB1, ACADM, ACAP1, ACP5, ACTG1, ACTN4, ACTR3, ADA2, ADAM12, ADAM28, ADAM8, ADAMTS12, ADAMTS3, ADCY9, ADGRE1, ADGRE3, ADRM1, AHCYL1, AHCYL2, AHNAK, AHSA1, AICDA, AIF1, AIM2, AKNA, AKR7A3, AKT3, ALCAM, ALDH1A2, ALDH3A2, ALDH9A1, ALOX15, AMPD2, AMT, ANK1, ANKRD22, ANXA5, APOBEC3A, APOL3, AQP3, AQP9, ARHGAP10, ARHGAP15, ARHGAP25, ARL1, ASB2, ASGR1, ASGR2, ATIC, ATM, ATP10D, ATP5F1A, ATP5F1B, ATP5MG, ATP6V1A, ATP6V1B2, AXL, B3GALNT1, B3GALT2, B3GAT1, BACH2, BASP1, BBS12, BCL11B, BCL2, BCL2L1, BCL6, BIRC3, BIRC5, BLK, BMI1, BRIP1, BST1, BST2, BTN2A2, BTN3A2, BTNL8, BZW2, C1GALT1C1, C1QB, C1QC, C1orf162, C1orf54, C2CD4A, C2CD4B, C3AR1, C5AR2, C5orf15, CA2, CALD1, CAMTA1, CAPG, CAPZA1, CARD8, CASP3, CASP5, CASQ1, CAVIN2, CBX6, CCDC88A, CCL1, CCL13, CCL14, CCL18, CCL20, CCL21, CCL23, CCL26, CCL3L1, CCL3L3, CCL4, CCL5, CCNA1, CCNA2, CCNB1, CCR2, CCR5, CCR7, CCR9, CCT6B, CD101, CD109, CD14, CD151, CD160, CD180, CD19, CD1D, CD2, CD200, CD207, CD209, CD22, CD27, CD300E, CD300LB, CD300LF, CD302, CD33, CD36, CD37, CD38, CD3D, CD3E, CD3G, CD4, CD40, CD47, CD48, CD52, CD53, CD55, CD59, CD6, CD63, CD68, CD69, CD7, CD70, CD72, CD79B, CD83, CD84, CD86, CD8A, CD96, CDA, CDC25C, CDC5L, CDC7, CDH2, CDH3, CDHR1, CDK5, CDK5R1, CDKN3, CEACAM3, CEACAM8, CEBPA, CENPF, CETN3, CFHR3, CFL1, CFLAR, CFP, CHRM3, CHST12, CHST15, CLCN5, CLEC10A, CLEC17A, CLEC1A, CLEC4A, CLEC4C, CLEC5A, CLEC7A, CLEC9A, CLECL1, CLIC2, CLIC3, CLTB, CMA1, CMKLR1, CNPY3, CNPY4, CNR1, CNR2, COL23A1, COL4A1, COL4A4, COL5A3, COX7A2L, CPA3, CPM, CR2, CREB1, CREB3L4, CREB5, CRTAM, CRTC2, CRTC3, CRYBB1, CSE1L, CSF1, CSF1R, CSF2, CSF2RA, CSF3R, CSNK2A2, CSRP2, CSTA, CSTB, CTBS, CTPS1, CTSD, CTSG, CTSS, CTSZ, CXCL1, CXCR1, CXCR2, CXCR4, CXCR6, CYBB, CYLD, CYP27A1, CYP27B1, CYRIA, CYTH1, DAB1, DAB2, DACH1, DAPK1, DAPK2, DAPP1, DARS1, DAXX, DAZAP2, DBNL, DCAF12, DDX17, DDX55, DEPDC5, DGKH, DHFR, DLC1, DLEU7, DLL4, DNAJC12, DOC2B, DOCK9, DPP4, DPYD, DRC2, DUSP14, DUSP2, DUSP6, DYNLL1, DYRK2, EGR3, EIF1, EIF3M, EIF4A1, ELMO2, ELMOD3, EMP1, EMP3, ENC1, ENG, ENPP1, ENTPD5, ERBB3, ESCO2, ETS1, EVI5, EXO1, EXOC6, EXOSC9, EZH2, F11R, F12, F13A1, FABP1, FABP5, FADD, FASLG, FBXO30, FCAR, FCER1A, FCER1G, FCGR1A, FCGR2A, FCGR2B, FCGR2C, FCGR3A, FCGR3B, FCN1, FCRL1, FCRL2, FCRL3, FCRL4, FCRL5, FCRL6, FCRLA, FERMT3, FES, FFAR2, FGF18, FGF2, FGF7, FKBP4, FLT3LG, FN1, FOSB, FOSL1, FOXP3, FPR1, FPR2, FRAT2, FRMD4A, FST, FSTL1, FTL, FUCA1, FURIN, FUT4, FUT5, FYN, FZD2, FZR1, GAB3, GABARAP, GASK1B, GATA2, GATA3, GATM, GBP3, GDE1, GEMIN6, GFPT2, GIPR, GLIPR1, GLS2, GLUD1, GM2A, GMPR, GNAI1, GNG7, GNLY, GPR137B, GPR18, GPR183, GPR25, GPR27, GPR65, GPRC5C, GPSM3, GPT2, GPX1, GRB2, GREM2, GRIN1, GSS, GSTA4, GUSB, GZMA, GZMH, GZMK, GZMM, HAL, HAPLN3, HAVCR1, HDAC9, HDC, HDGFL2, HELLS, HEY1, HIGD1A, HIVEP2, HK3, HLA-DMB, HLA-DOB, HLA-DPA1, HLA-DPB1, HLA-DQA1, HLA-DQA2, HLA-E, HNMT, HOXA1, HRH1, HS2ST1, HS3ST1, HSD11B1, HSPA4, HSPA6, HSPB6, HTR2B, HUNK, HVCN1, IARS1, ICAM2, ICAM3, IDH3A, IFI16, IFITM2, IFT80, IGF1, IGF2, IGFBP5, IGSF6, IKZF1, IL10RB, IL12A, IL17A, IL17C, IL17F, IL17RA, IL17RC, IL17RE, IL18BP, IL1RN, IL21R, IL23A, IL26, IL2RB, IL32, IL34, IL3RA, IL4R, IL5RA, ILDR1, INKA2, INPP5F, IRAG2, IRF1, ISM2, ITGA2B, ITGA4, ITGA9, ITGAL, ITGAM, ITGB1, ITGB2, ITGB4, ITIH2, ITK, IVNS1ABP, KANK2, KDM4C, KIF11, KIR2DL1, KIR2DL2, KIR2DL3, KIR2DS1, KIR2DS2, KIR2DS4, KIR2DS5, KIR3DL1, KIR3DL2, KIRREL3, KLF5, KLHL21, KLHL7, KLRC1, KLRF1, KLRG1, KNTC1, KRT23, KRT80, KRT86, L1CAM, LAIR2, LAMC1, LAMP2, LAMP3, LCK, LCORL, LDB3, LGALS1, LGMN, LILRA5, LILRB5, LIME1, LIPA, LMNB1, LONRF3, LRP1, LRRC32, LRRC42, LSP1, LST1, LTC4S, LTK, MAGED1, MAK, MAN1B1, MAPK7, MARCKSL1, MARCO, MBP, MC5R, MDH1, METRNL, METTL21A, MFAP3L, MGAM, MICA, MICAL3, MICB, MINPP1, MLST8, MMD, MMP12, MMP15, MMP25, MNDA, MOCOS, MPL, MPZL1, MRC1, MS4A1, MS4A2, MS4A6A, MSRB1, MYC, MYL6B, NAA16, NCAM1, NCF1, NCOA4, NCR1, NCR2, NDUFB9, NEFL, NFATC2IP, NFKBIA, NIBAN3, NKG7, NME8, NOL11, NOS2, NOTCH3, NPL, NR4A3, NRP1, NRP2, NTRK1, NUCB2, NUF2, OFD1, OGT, OSBPL1A, P2RX5, P2RY10, P2RY14, PARVG, PDCD1, PDCD1LG2, PDCD6, PDE4B, PDE6C, PDGFRL, PDIA4, PDPN, PELO, PGGHG, PHLDA1, PHRF1, PIK3IP1, PILRA, PKD2L2, PKM, PLA2G4A, PLAU, PLEK, PNOC, PNPLA6, PORCN, PQBP1, PRC1, PRDX1, PROK2, PRSS23, PSAP, PSAT1, PSMC4, PTGDR2, PTGER2, PTGES2, PTGIR, PTGS1, PTGS2, PTRH2, RAB1A, RAB27B, RAB38, RAE1, RAET1E, RALB, RARA, RBMS3, RCSD1, RDX, REPS1, RETNLB, RETREG1, RGS1, RGS16, RHOA, RNASE2, RNASE3, RNF125, RNF128, RNF141, RPL37A, RPS24, RPS7, RPS9, RRAGD, RRP12, RTKN2, RUBCN, RUNX2, RYR1, S100A12, S100A4, S100A8, S100A9, SAMSN1, SAV1, SCG2, SDCBP, SEC14L1, SELE, SELL, SELP, SERTAD2, SETD7, SFXN3, SH2D6, SH3KBP1, SIGLEC1, SIGLEC10, SIGLEC14, SIGLEC5, SIGLEC6, SIGLEC7, SIGLEC8, SIGLEC9, SIK1, SIRPA, SIRPG, SIT1, SKAP1, SLA, SLAMF9, SLC15A3, SLC18A2, SLC25A37, SLC35B3, SLC6A4, SLC7A7, SMAD4, SMCO4, SNURF, SORL1, SOX5, SP100, SPCS3, SPIB, SPP1, SRA1, ST3GAL6, ST8SIA4, STAB1, STAC, STAP1, STAT5A, STAT5B, STEAP4, STX4, SYNM, TACSTD2, TAGAP, TAL1, TBX21, TCL1A, TEX264, TFEC, THBD, THUMPD2, TIGIT, TIMM13, TIPIN, TLR8, TLR9, TMBIM6, TMED2, TMPRSS3, TNFAIP2, TNFRSF10C, TNFRSF11A, TNFRSF17, TNFRSF1A, TNFRSF6B, TNFSF14, TNIP2, TOGARAM2, TOX4, TPK1, TRADD, TRAF1, TRAF3IP2, TRAT1, TREM1, TREM2, TREML1, TREML4, TRIB2, TSLP, TXNIP, TYRO3, UBA52, UBASH3A, UBD, ULBP1, UPK3A, UPP1, UQCRB, USP9Y, VCAM1, VIM, VNN1, VNN2, WIPF1, WNT5B, XPO6, XRCC6, YBX2, ZAP70, ZCCHC2, ZCRB1, ZEB2
Column: 12672_2025_3911_MOESM3_ESM.xlsx-Supplementary_table_2-Table_S2_The_gene_sets_for_28_immune_cells

Genes (240): ABCB5, ACADSB, ACAN, ACKR3, ACKR5, ADAM18, ADAMTS4, ADAMTS7, ADCY8, ADH1B, AFM, AKAP3, AKAP4, AMPH, ANGPT2, ANKRD2, ANKRD63, APLN, APOL5, ARC, ARX, ATG9B, AVPR2, BDNF, BEST4, BMP6, BTNL9, C1QL4, C1QTNF6, C7, CACNG8, CAPN11, CAV1, CAV2, CBLN1, CBLN2, CBLN4, CCDC197, CCSER1, CD1D, CD36, CDH23, CDH8, CDH9, CFAP74, CHSY3, CLIC5, COL1A1, COL21A1, COL5A1, COL5A2, COL5A3, COL6A2, COX4I2, CPA6, CPAMD8, CREG2, CRHBP, CSPG4, CTHRC1, CYGB, CYS1, DACH1, DACH2, DCLK3, DDI1, DDX25, DGKD, DIO1, DLL4, DLX1, DLX2, DLX3, DLX5, DLX6, DMP1, DNASE1L3, DPEP1, DPT, DTX1, EBF2, ELOVL2, EN1, EPO, ERICH4, ESM1, EYA4, F11, F2RL3, FAM163A, FAM171A1, FAM180A, FAM9C, FATE1, FGF1, FKBP10, FMO5, FOXC1, FRZB, FXYD1, GABRD, GAS1, GBX2, GDF3, GDF6, GJC1, GP9, GRIA4, GRIK3, GRM8, GSTM3, HAPLN1, HES5, HLX, HMHB1, HOXC12, HPSE2, HS6ST1, HTR6, IGFN1, IL33R, INHBB, ITGA5, ITIH1, KCNE3, KCNE4, KCNJ12, KCNK17, KCNN1, KIF4B, KRT20, LAMA4, LGALS1, LGI2, LGI4, LMO3, LOXL2, LY6H, LZTS1, MALL, MAMDC2, MAP6, MASP1, MCAM, MCHR1, MECOM, MMP11, MMP16, MRGPRF, MT3, MYOZ2, NETO1, NGF, NKAIN3, NKX2-3, NOG, NPNT, NPY2R, NPY5R, NR2E1, NT5C1A, NTRK2, OLFML2A, OLFML2B, OR1G1, OR51E1, OR51E2, OTOGL, P2RY1, P4HA3, PADI1, PCDH9, PEG3, PGA4, PGF, PI16, PIEZO2, PKP1, PLA2G5, PLA2R1, PLCL1, PLCXD3, PLK2, PLXDC1, PODNL1, PRDM1, PREX2, PRL, PRND, PRSS2, PRSS35, PTH, RASD1, RASD2, RASSF2, RGS5, RGS6, RIN1, RNASE10, RPE65, S1PR5, SCG2, SCN1B, SEMA6D, SERPINE1, SFXN2, SLC10A6, SLC14A1, SLC29A4, SLC2A3, SLC30A8, SLC6A1, SLCO1C1, SLITRK5, SORCS3, SOX11, SOX21, SPINK5, SST, SSTR5, ST8SIA4, STMN2, SUCNR1, TACR3, TAGLN3, TCF21, TIMP1, TMC1, TMEM233, TNFRSF4, TNNT3, TRPM6, UNC5A, VASH1, VEGFA, VWF, WNK4, WNT9B, ZNF705G, ZNF804B
Column: 12672_2025_3911_MOESM5_ESM.xlsx-green-Table_S4_Genes_from_the_green_modules

Paper: PMC12602840
